Source: Rummagene, which extracts columns of genes from supplementary tables. Genes are given as human symbols even where the study used another organism, and not in the table's order.

Genes (16): CAV1, CDKN1A, EGFR, ENO1, ENO3, GCK, HK1, HK2, LDHA, LOX, PGK1, PGM1, SDC4, SERPINE1, SLC2A1, UGP2
Column: 12957_2021_Article_2204.nxml--Id
Caption: Cox regression analysis on 50 hypoxia core genes in the TCGA training dataset (Tables **1**)  A total of 16 hypoxia-related genes significantly associated with overall survival according to univariate Cox regression analysis. Hazard ratio (HR); low 95% confidence interval of hazard ratio (HR.95 L); high 95% confidence interval of hazard ratio (HR.95H)HK1SLC2A1PGM1ENO1SDC4PGK1CAV1SERPINE1ENO3GCKLOXCDKN1AHK2UGP2EGFRLDHA

Paper: PMC8053300
